Source: Rummagene, which extracts columns of genes from supplementary tables. Genes are given as human symbols even where the study used another organism, and not in the table's order.

Genes (24): ADGRA2, ALK, ARID1B, ATM, ATR, BRIP1, CDKN2A, CDKN2B, CIC, FAT1, FAT3, FLT1, IGF2R, IRS2, KMT2C, LRP1B, MAP3K1, MET, PHLPP2, PIK3C2B, PREX2, PRKDC, SPTA1, TP53
Column: 43018_2023_534_MOESM3_ESM.xlsx-TableS2-Unnamed_0; 43018_2023_534_MOESM4_ESM.xlsx-TableS2-Unnamed_0; 43018_2023_534_MOESM5_ESM.xlsx-TableS2-Unnamed_0; 43018_2023_534_MOESM2_ESM.xlsx-TableS2-Unnamed_0
Caption: with PFS; we included short variants, insertion/deletions, rearrangements and copy number alterations. We found **2**  Univariable Cox proportional hazards models for recurrently altered genes

Paper: PMC10132976
